Gene lists read by software from the paper's tables and supplementary files (Rummagene). Names were converted to human gene symbols, whatever the organism studied; row order is not kept.

Genes (20): BNIP3L, CA9, ERBB2, ERBB3, FADS2, FASN, GRB7, LASP1, MACROH2A1, MAP2K6, MKI67, NR1D1, PFN2, RPL19, SLPI, SPINT1, SRSF7, ST3GAL4, STARD3, TPD52
Column: v1.xml-Table_1-Symbol

Paper: PMC2837372
